Paper: PMC11922831 (part 5 of 9)
Source: Rummagene, which extracts columns of genes from supplementary tables. Genes are given as human symbols even where the study used another organism, and not in the table's order.

Column: Table10.xlsx-CCL13_macrophages-gene
Genes (980): SH3BP1, FRY, MBNL1, PIK3CG, DRAM2, CIRBP, RNF216, CUX1, TMCC1, EDEM2, TASOR, LPIN2, NHLRC3, PRKACB, ATP6V0E1, HIVEP3, INPP5D, PDCD4, SUPT3H, CHD4, WNK1, METTL25, RPL4, CD63, MDFIC, CPQ, RGL1, ARID1A, LAPTM5, TANK, PICALM, SELENOF, BNIP2, FYB1, CXCL16, RPS3A, FOXO3, SGMS1, APRT, UIMC1, SLC12A6, SYNGR2, TXNDC17, PHF10, RPS17, PHF20, AHR, DBX2, PLA1A, ALOX5AP, ARHGAP26, TPP2, ATG3, TNFRSF1A, VAMP8, UCP2, M6PR, ATG7, EXOC6B, VPS4B, NSMCE2, SLC25A6, STARD13, RPL13A, JAK1, HAVCR1, CHMP4B, GPATCH2, RASAL2, KPNA4, MOB1A, SEL1L, LTA4H, ATP6V1C1, LPGAT1, EFCAB8, PAK2, AKAP13, RGS1, COX4I1, PCBD1, IDS, TMEM117, DDB1, RBM25, JMJD1C, NF1, CSF1R, RPL22, AKAP9, AP3B1, BAZ2B, PRPSAP2, EIF4A1, PKIB, FKBP5, ST3GAL5, EXOC6, NOP53, CFL1, ADGRF5, RPL18, CCNH, SCPEP1, MRPL21, DAB2, RSRC1, DIAPH1, AMBRA1, PPP2R5C, KIAA1328, NADK, FBXL17, SHTN1, PEPD, MYOF, SDF2L1, ULK2, ERBIN, TLR2, ARHGAP12, TPD52, PGLS, SPRYD7, ACTG1, MBOAT1, BPTF, CAST, ARL14EP, DCAF5, ZNF710, ARPC2, NPC1, HELZ, ROCK1, CALML6, MAPKAPK5, ANXA1, TNFRSF11A, HERC1, EPS8, RPS6KC1, BRD2, NIBAN3, FKBP15, ALCAM, TPT1, R3HDM2, LRBA, BTAF1, NCOA2, TMEM37, KLHL5, TEX14, GTF2A2, AOPEP, ARHGEF10L, GLUL, METRNL, ACTB, SLC11A1, SNX6, CD74, SNX2, SLC9A9, SYNJ1, RNPEP, LYN, OSBPL11, GLCCI1, ACSL4, RPL11, GPX1, TGFBR1, SELENOT, POC1A, PLCL1, ANOS1, APBA1, MGLL, ALPK1, OAZ3, ERC1, ARRDC3, PLEKHM3, PLXNC1, ADRB2, LRRC25, MAFB, GNPTAB, GNAQ, USP8, RPSA, MED13L, ZC3H12C, NDRG1, ANKRD12, NEK9, EIF3H, FER, UGP2, BABAM2, ADK, ASXL2, APBB1IP, MTPN, BTK, KIF13B, PDE8A, SAMD9L, CLTC, PTPN6, RREB1, CARMIL1, SELENOP, LGMN, SNRPG, PABPC1, SEC11C, FGL2, SPCS1, IL1RAP, NENF, SPRED1, KCTD12, FEM1C, BTBD9, SERGEF, RALGPS2, PTPRJ, SPIRE1, OTULIN, HMOX1, CEP170, WDFY2, TFEC, FRMD4B, PHTF2, FLI1, ARHGAP10, PI4K2A, PTBP3, SLC46A3, RPS19BP1, TLN2, LRRFIP1, MTAP, BPI, ARPC3, CD86, FCER1G, ABR, EXOC5, DLG1, DPY19L1, FMNL1, RMDN1, GNS, FBXW7, IQGAP2, RPS3, DBI, AAK1, CHN2, WAPL, PHIP, RAD51B, C1QC, FCGRT, KIF1B, MAML2, MAPK1, AGO4, RAB31, RPL32, GRB2, ARHGAP17, RELL1, CD302, CHCHD3, RPL13, STAB1, FCHO2, RASA1, NDEL1, RASGEF1B, ARHGAP21, CTSK, PYCARD, FAM13B, MTSS1, THRB, TENT2, CSTB, OSTF1, WAS, PCNX1, CYTH1, UBA52, EPB41, WWP1, SKAP2, TBL1XR1, NFATC2, ANKRD11, SMPDL3A, SNX1, SERPINB1, RNASEK, FUCA1, SMCHD1, PLTP, UAP1, DNAJC7, ARHGAP24, RPL5, ST8SIA4, SYK, ADAM28, CNTRL, PDS5A, ATP8B4, TCF12, VPS13C, TRA2A, GAS7, S100A11, MBP, NASP, KIAA0232, LY96, GCNT2, USP15, CREG1, MTHFD2, CCL7, MAP2K5, RAPGEF1, RPL14, TWF2, GLIS3, LGALS3, MYO5A, ATF7IP, PDK4, WDR70, ATP5F1A, ST6GAL1, NLRP3, VMP1, LCOR, ADGRG6, ANO6, ENTPD1, DOCK2, TAB2, MYO1E, CYBB, LY86, WDR7, NCF2, GLCE, PIK3R1, WWP2, ANKS1A, RPL35A, AP2M1, RNF144A, GPR137B, TLE4, TANC2, NRDC, CORO1A, GNAS, HHEX, PRKN, HFE, STK38L, BAZ1A, CTSH, ZCCHC7, CD84, CCDC50, GIT2, COMMD1, SNX24, CPEB2, DAZAP2, HSPA8, UVRAG, CHD9, GMFG, PANK3, CLEC12A, WDR3, TAF15, SESN3, BLVRB, UTRN, FXYD5, RETN, FTL, MAPK14, LRP1, SLC5A6, BCL2, HVCN1, TBXAS1, IGSF6, BZW1, EPS15, ARHGDIB, THADA, ZFHX3, VAV3, LAMP1, SSH2, BANK1, TBC1D5, PDLIM4, PPP3R1, LCORL, ZFAND3, UBR2, MED12L, MSN, ATXN1, GALK2, ITSN2, VPS13D, CD79A, RBMS1, ATP6AP2, MT-CO1, FBXW11, RPS13, EIF3K, PDCD5, SAMSN1, KCTD20, IRF2, RBM47, SLC7A8, ATP8A1, UQCC5, BLNK, KMT2C, NCOA4, PDPN, HSP90AA1, PPM1H, PRKAG2, CAT, FAR1, ALAS1, ARPC1B, PLXDC2, HPS3, AGTPBP1, CASP4, TGFB1, TAP1, GABARAP, MEF2C, FBXO6, CD44, TPK1, RPS8, BLTP1, VRK2, DOCK11, SPECC1, DPYD, VPS8, SERAC1, ZNF148, DMXL1, PACC1, HSPH1, VPS54, KDM4C, TBC1D1, ACO1, BATF3, HDAC9, ETF1, MGAT5, TMEM144, STX8, CLDN1, ITGA4, HCLS1, RBM12, TNRC6B, SH3KBP1, RSF1, OSBPL8, NAP1L1, KLF12, IFNGR1, EP300, CYRIB, SNX29, CNOT6L, PIAS1, SRGAP3, CYBA, MAML3, VWA8, MGAT4A, PTEN, SNX18, PINX1, VPS28, DOCK1, ATP6V0A1, TMX4, C5AR1, CTSA, PLA2G4A, RGS19, EPC1, IL1R2, PELI2, HNMT, CHD7, PHF21A, RACK1, GSPT1, ANKRD17, ARHGAP15, MITF, GLT8D2, TBC1D22A, IRAK2, TRIP12, ASH1L, MILR1, VSIR, TUT7, NDUFV2, CD80, MNDA, RPL15, PDXK, FBXO11, FGD4, ARL4C, GNAI2, ME3, ACTR3, LYZ, HEXB, TBC1D9, CTSZ, CANX, NDFIP1, HPRT1, FGD2, PARP4, BNC2, PTGR1, RNF169, PIP4K2A, NSF, DOCK10, ITGAM, ATP6V1H, PTPRE, NINJ1, GFI1, PCYT1A, MLXIP, TTLL5, CERT1, RPS27, RAB14, CNPY3, BMP2K, ARIH1, GSK3B, NAV1, STK17B, PPT1, ATP5F1E, ASCC3, FCGR1A, CRLF3, FRMD4A, RGS18, NCKAP1L, ARSB, NMD3, SDCCAG8, LAMTOR1, REL, CDA, ATRNL1, TGFBI, PIK3R5, FBXO30, ANKRD44, CCNI, CYP27A1, SUSD1, PIGX, SUB1, RASA3, ARHGAP18, BRI3, EEPD1, ARID1B, F13A1, SMAP1, RPL27, NR3C2, RPS24, ME2, CDC42, MRPL28, COP1, ZEB2, RPS25, STAG2, CCL4, STX7, RPL12, IFI30, SSR4, FCHSD2, TLR4, CD48, NFATC3, PRKAR2B, MPP1, KDM7A, PTPRC, COLEC12, CSF2RB, RGS2, C1QB, SLC38A6, SP100, SNX9, OGFRL1, ITPR2, EMP1, ATP11C, AHNAK, CREB5, RNLS, MANBA, GNA13, MARCHF1, MS4A7, RC3H1, TMEM165, ARHGAP31, RNF130, CLASP2, RAB7A, PXK, TTC17, C1QA, RAB1A, RPS6KA5, B3GLCT, HERPUD2, RPS21, NLRX1, FES, WDFY3, CAMSAP2, CALML4, CAB39, SLCO2B1, LPAR6, TENM3, TNNT1, ELF1, STAU2, SH3GLB1, RNGTT, ENO1, CTSS, DHRS3, RGS10, LCP2, TSPO, CHD1, NFE2L2, STAG1, HIPK3, RASA2, PARP15, IQGAP1, AP1S2, SLC8A1, DAPK1, EHD4, AGPAT2, GUSB, CD300H, ARHGAP22, F11, USP32, OPN3, LYST, BAIAP2, MEF2A, STAT1, DHX15, RNF13, MRC1, KIF16B, RPS28, PDE7B, GNG10, PLCL2, WASHC5, DNAJC13, MAN2A1, RPS6KA3, KMT2E, ABRACL, RPL21, USP24, FNBP1, FOSL2, PIK3AP1, PHF3, RIC1, PSAP, JAK2, CDK6, SLC16A7, ATF6, ATP2B1, SPI1, RPS5, IL16, TXNDC16, PTPN2, DDX3X, GRK3, EXOC4, CCL8, DSE, PREX1, EMP3, TBC1D12, RPN2, SIN3A, TMEM131, DHDDS, SCARB2, FNIP2, MAMDC2, DNASE2, PID1, RIPOR2, CCL13, SLC6A6, NBR1, IL18, ALOX5, FAU, UBL3, LMBR1, DENND1B, NT5C2, GPCPD1, DENND1A, COMMD3, JARID2, RIN2, PAN3, CPPED1, TMEM131L, EEIG2, CAMK1D, SIL1, UBE2E2, WIPF1, TRAPPC9, JAML, LCP1, ETS2, GALNT1, SCAPER, BACH1, TMEM170B, CD83, RPL7, TET3, ATP10D, RNFT1, ENPP2, ACBD6, MAT2A, MYO9B, KCNQ1, PLEKHO1, NRP2, DOCK8, PRDX1, UNC93B1, ARB2A, SNX13, RPL19, GADD45A, SELENOW, PFKFB3, FLOT1, RIOK3, NRBF2, NAA10, MAF, CCL14, EML4, JAZF1, SEPTIN9, COX17, DNASE1L1, LAMTOR4, CEP350, SESN1, ACTR2, NDUFS8, SETD2, ARHGAP6, SLC37A2, DOK2, FERMT3, RPS15, WDFY4, MAPK13, NFKBID, ZNF609, THEMIS2, CARD6, MSR1, MT-ND3, WSB1, RPL3, CDKN1A, ODC1, TRPS1, IKZF1, DEPTOR, HIF1A, SMAP2, XPR1, APOC1, MINDY2, TET2, GRK2, RPL24, RPL34, NKTR, RPS11, TNFAIP3, RCHY1, VSIG4, PDSS2, LRRK1, QKI, CSDE1, TFRC, PRKCB, PDGFC, SOAT1, LGALS1, HOOK3, TREM1, CAPG, LAMP2, CLEC5A, WASF2, GNB1, SF3B1, NRIP1, HDAC2, ITGAV, CDYL, SERPINB8, OSBPL9, RNASEH2B, NIBAN1, PPP3CA, TFPT, ELMO1, KLF6, LAMTOR2, TMEM64, BBX, AFTPH, TREM2, SOS1, CAMKMT, GGH, ABCA1, EIF3M, PTK2B, EIF4G3, GNG2, ATXN7L1, HSPA9, AP1B1, NPAS1, ABI1, ATG4C, VPS41, PIGK, DIAPH2, GAB2, MRPS11, UBASH3B, RIPK1, LPCAT2, SBF2, AIF1, CTSC, NCOA7, RPS23, KIF2A, TNS3, CAPZA2, RPL35, FAF1, CTSB, RUNX1, UTP3, RUFY3, HLA-DQB2, GPR183, PSMB9, PRKCA, PKN1, GPRC5D, GRN, SLC4A7, TEC, RNF38, ATP1A1, CCL3, PUM2, YEATS2, ANTXR2, RBPJ, OTULINL, UBN1, CD37, NIPBL, ATP6V0B, DIP2B, SUDS3, GLDN, CALM3, TMEM236, MAP3K1, UQCRB, LRMDA, PFN1, AFF1, NSD1, PRDM1, RB1, OAZ1, TMED5, ADA2, ETV6, KMT5B, CCDC88A, AP2A2, NPC2, FNIP1, CD163, ZFP36L1, ARHGDIA

Column: Table10.xlsx-CCL19_adventitial_fibroblasts-gene
Genes (279): SERPINE2, TUBA1B, SERPING1, TIMP3, SETBP1, UGCG, LTBP4, TIMP1, PDIA4, RPS18, RPL3, SERPINH1, TUBB6, IFI6, KRTCAP2, OLFML3, PTPN13, PRDX4, RPL35, SAA1, PLOD2, APOE, BNC2, PDGFRL, PLPP3, CCDC80, CXCL12, S100A8, MYOC, RPL24, NAALADL2, RPLP0, CCL19, NHSL2, PARD3B, ICAM1, ADD3, MATN2, RPL7, COL3A1, MXRA5, SDC2, COPZ2, RBMS3, FXYD1, RPS6, PABPC4, HSPA5, RPS23, PMP22, MGP, RPL7A, MXRA8, RPL10A, PALLD, CFI, EEF1B2, AGMO, RPS15, RPS5, RPS10, MANF, LAP3, AKAP12, SLIT3, TPPP3, CACNA1C, PDZRN3, SERPINF1, TNXB, TEC, PRRX1, RBP4, JMJD6, F3, LAMB1, IL34, GRID2, MMP2, FSTL1, KDELR3, ANGPTL1, SELENOP, TCF21, DPT, LOXL1, CDH11, MCFD2, CDC42BPB, PBX1, ETHE1, VKORC1, GFPT2, RNASE4, EVA1B, C7, TSHZ2, RARRES1, PLA2G4A, ABCA5, THBS1, CCL7, IL33, P4HA2, PRODH2, DCN, SSR1, PRG4, C1R, RPL13, IMPDH2, GNA14, IKBIP, THY1, OLFML1, GSN, ECM2, PRDX2, SELENOM, CDO1, RPS28, SPARC, NTRK2, ABI3BP, PTGDS, EFEMP2, PHPT1, COL5A2, CD63, ENTPD1, EEF1A1, PLXDC2, NR4A1, NCKAP5, TRABD2B, LMNA, NUCB2, CD79A, ARHGAP45, IGFBP7, WWTR1, ITIH5, SULT1C4, PDPN, NPM1, ROR1, VCAN, CCBE1, CBR3, RPL5, PID1, RPL21, FGL2, HSD11B1, NR2F2, UST, SPARCL1, COL6A1, TFPI, RPS26, GPX8, DYRK1B, SDK1, RPL12, ANTXR1, S100A13, RPS27A, IGFBP6, LTBP1, KCNT2, CLEC3B, COL1A1, BICC1, GLDN, COLEC12, COL1A2, RPL8, MFAP2, RPS12, CNN2, PRNP, GARIN1B, RPGR, PCOLCE, SMOC2, CKAP4, GADD45B, FKBP7, MFAP4, VCAM1, RPS7, OSMR, RPS13, RPSA, CDC42EP5, C1S, PI3, FAM114A1, RCN1, VIM, RPL9, RCN3, PDLIM2, MT2A, IFT27, SGCZ, PRSS23, OGN, RAB34, ARL3, LUM, CALD1, PDIA3, FAP, IGFBP4, PDGFD, SPATS2L, RPS3A, HAS2, RPS4X, PHEX, TF, EEF1D, COL14A1, HOMER2, LAMA2, FN1, JAK2, TMEM47, RPS8, RPL27, FBN1, COX7A1, S100A1, CCN1, FKBP11, EPHA3, ZFPM2, REV3L, MFAP5, PCDH7, LGALS1, DCLK1, C6, EFNA5, FBLN1, RABAC1, PMEPA1, RPL32, MAGED2, RPS17, SULF1, RARRES2, PSD3, NME2, ASPN, CSNK1G1, PEBP1, C3, IL1R1, RPS11, TMED3, AQP1, DZIP1, SSPN, ROBO2, POSTN, TMEM176A, HMCN1, LAMA4, GHR, COL6A3, LIMA1, PGF, RORA, ITGBL1, RPS15A, EFEMP1, C1QTNF2

Column: Table10.xlsx-CCN3_adventitial_fibroblasts-gene
Genes (469): RERG, IGFBP7, TMED3, CHRNE, KIFAP3, AK1, DCPS, NOX4, GAREM1, RIT2, LGALS1, PRODH2, FAM13C, CD302, ERLEC1, CD34, SSR4, NFIA, RPL9, YPEL3, UQCC5, HOMER2, CGNL1, PARD3B, RPS14, RCN1, ABI3BP, ARHGAP21, PHEX, ITIH5, COL14A1, PLTP, ANGPTL1, PLXDC2, TIMP1, SELENOP, WWTR1, RARRES1, MORC4, PLA2G4A, NKAIN3, AIG1, VEGFB, PSD3, RPS5, CHPF, PBX1, ITGBL1, EFEMP1, GNG12, ECM2, APOE, ANXA5, RPL13, RRBP1, RPL10A, DNM1, CXCL12, ELN, RPL8, TCEA3, COL12A1, RABAC1, RPL21, DTWD1, LARP6, CLEC3B, SPTBN1, ROR1, NT5E, SDC2, MYOC, ANK2, GAS6, EHBP1, IGF1, CCN1, PROS1, NFIX, TIMP3, SEC31A, ZFPM2, CDC42BPB, WFDC1, MT-CO3, S100A13, MMP2, LZTFL1, OGN, BICC1, IKBIP, RPS12, LMO4, PCOLCE, RARRES2, IFI6, EBF1, NFIB, MATN4, DDR2, RPS11, RPS8, CAVIN3, TNFSF10, ANXA2, ENTPD1, GPC6, MINDY4, PPA1, SAT2, PLA2G7, MAGED2, TMEM176A, SEC61B, RPS3A, SCN1B, DDAH2, GLT8D2, COL1A1, SERPING1, FAP, PRDX4, PCSK5, TMEM213, GOLIM4, EPHA3, TGFB2, PLPP1, SCMH1, SULT1C4, C1S, SH3D19, ADD3, LRPAP1, FMN2, CENPP, JMJD6, TRABD2B, C1QTNF5, RPL24, PI3, CNTLN, NAALADL2, TEC, CDH13, ICAM1, GEM, CC2D2A, RBMS3, ADAMTS2, NOL3, KDELR3, RPS27A, ARMCX1, SOD1, SVEP1, KIF22, GFRA2, RPS4X, RCN3, SETBP1, PCDH7, GHR, MEDAG, FGF7, RPL34, MGP, SLC33A2, ISM1, SOX5, ADAMTS1, CCDC80, LSP1, PEBP1, UGCG, SH3PXD2B, CPE, RCAN2, ARSA, CCL7, APRT, EFEMP2, RNASE4, CKS1B, SCRN1, CPQ, ABCA5, GSN, SGCZ, MFAP5, SUMF1, MT-ND4, EFNA5, LMNA, NAV3, GLI2, ME1, TEAD1, PLOD2, NBL1, IGFBP6, PMP22, FBN1, BACE2, ADAMTSL3, BBLN, NR2F2, SELENOF, TSPAN3, RPS18, COL16A1, FSTL1, RPS7, SEMA3C, DOCK5, SMOC2, PHYH, RPL27, SSPN, ATP10D, NLGN1, VKORC1, EXT1, PGF, CNN2, ANTXR1, EPB41L2, CPED1, SCARA5, RPGR, ARF4, ADIRF, LOXL1, GRID2, FGFR1, LTBP1, ETHE1, RPS6, RBP4, PRG4, MATN2, SGCE, VIM, COPZ2, TFPI, RPL32, RPS15, MMP14, NME2, CYBRD1, HSPA5, CBR3, PDE5A, HSP90B1, COX7A1, OLFML3, TWSG1, RECK, EBPL, FGL2, FKBP7, MRGPRF, TSHZ2, ARHGAP45, TTC19, GFPT2, LTBP4, MFAP2, RAB34, PMEPA1, ADGRB3, SRPRA, PRRX1, NT5DC2, AQP1, PDGFD, TMEM98, CALR, SLIT2, MLH3, PRDM6, RNF145, RPS10, LHFPL6, CLTB, SELENOM, IL33, ECM1, RPL23, LAMB1, ANXA1, PRSS23, MOCS2, RPL35, OLFML1, LAMA2, IGF2, BOC, FCGRT, FHL1, CHCHD10, SLIT3, CCN3, RPS23, CCBE1, CHRDL1, PRNP, RORA, NPM1, UST, POGLUT3, AGMO, TIMP2, TGFBR3, PHPT1, S100A5, MAP1A, ADGRD1, THRB, NTRK2, TUBA1B, WIPI1, COPRS, SERPINH1, RPL27A, LIMA1, NUCKS1, PDIA3, RPL12, C6, BMP5, NUCB2, PAFAH1B3, SYN3, RPL13A, PDLIM2, PLPP3, PID1, CSNK1G1, PDE8B, PARK7, TNXB, IGFBP4, SMS, ADCY2, GARIN1B, ARL3, SESTD1, COLEC12, STMN3, PLA2R1, PI16, NFIC, C1QTNF2, PLEKHG1, SSBP2, PTPN13, RAB23, SPARCL1, TASP1, MCFD2, AKAP12, RPS15A, SSR3, RPS26, ABLIM1, MT-ATP6, S100A1, COL3A1, RPS13, EEF1B2, SERPINF1, COL21A1, GULP1, GLI3, EMP1, EPB41L3, TPPP3, P4HA2, THBS3, FKBP11, FAM114A1, DPT, RPL11, CCPG1, PDE10A, EEF1D, ANXA4, SLC22A17, CDON, CRYAB, NEO1, COL5A2, SERF2, ADAMTSL1, C1R, CDC42EP5, PCOLCE2, SDK1, COL1A2, TMEM147, MXRA8, BNC2, COL6A3, CTSK, COL6A1, PDE1C, SUGCT, RPL5, ASPH, DYRK1B, GABRE, FXYD1, RPL7, ACKR3, RPS17, CKAP4, ZBTB20, PRDX2, DDX24, CD63, TUBB6, ARL6IP5, FBLN1, MT-ND2, RPL22, GALT, RPLP0, UGGT2, F3, PBX3, PMVK, MAPK13, KRTCAP2, MT-CYB, NTN4, KCNT2, TMEM47, LAMB2, PDZRN3, PCBD1, CRISPLD2, NUPR1, NEXN, GPX8, PTGDS, CELF2, SULF1, COLEC11, THY1, RPL7A, RORB, RPS28, PDGFRL, RPL3, HMCN1, DCLK1, IMPDH2, HMCN2, SH3BGRL3, DCN, ZNF385D, PDLIM3, CACNA1C, CD248, LUM, OMD, C7, PDIA4

Column: Table10.xlsx-CD1C_monocytes-gene
Genes (776): ALCAM, DENND4A, EIF3K, C5AR1, ZFR2, NASP, FES, NFKBIZ, CSF2RA, TGFBR1, BCL2A1, ARPC2, HSPA9, DCTN4, HMOX1, IL18RAP, CD48, HOMER1, FTL, MAPRE2, CRLF2, APOC1, ARHGEF10L, RPS4X, ATG3, QKI, ASAP1, CEP170, PGS1, NLRX1, TPP2, PFN1, RALGAPA2, ODC1, FAR1, RPS6KC1, NACA, SLC4A7, RPS6KA5, SYNJ1, TMEM131L, SNAI1, DOCK8, RIPK2, SARAF, SLC9A9, CLIC1, GAPDH, SGMS1, CD86, ACSL1, PABPC1, SHTN1, EML4, GLRX, CLIC4, CPQ, CUX1, PMEPA1, RAB7A, SLA, ETF1, GLDN, RIN3, ABCA1, TSC22D2, HPS3, ANXA1, RCC1L, ADA2, AP1B1, TMEM165, CDA, HSP90AA1, LY96, TPI1, RASA3, DHDDS, HEXB, CRIP1, IKZF1, LCP1, ATF4, OGFRL1, CSF1R, PIK3R5, MTDH, VIM, SERPINB1, YIF1B, NR4A3, XYLT1, BHLHE40, IFI30, BAZ1A, SLAMF9, S100A11, ATP13A3, RPL13A, CAT, EEIG2, RGS18, ZCCHC2, SLC6A6, TNNT1, GMFG, TANC2, PRDX6, EIF3H, LMNA, PI4K2A, SERPINB8, MGAT4A, UBN1, CLTA, BACH1, CREM, PTP4A1, MAN2A1, NEDD9, RPSA, JARID2, H3-3A, PID1, EIF4B, RPS27, PYCARD, LPCAT2, ACTB, SNX2, PM20D2, MTSS1, SRGN, UCP2, LRRFIP1, SMPDL3B, NFE2L2, EFCAB8, HNMT, PTGS2, SNX6, ARPC3, PLAUR, NLRP3, ARHGAP26, RASGEF1B, CSF1, TLR4, NPAS1, CCDC88A, CAB39, SOD2, HERPUD1, CCNI, RPS26, GLCE, TIMP1, RAB31, PHF20, PLCL2, CCDC50, EIF3M, CORO1A, KCNQ1, MCUB, TAGAP, EIF3E, LTA4H, CPEB2, SLC8A1, RPL35, ALOX5, RPL27A, MPP1, TREM1, ANXA2, CD2BP2, DYRK3, PPM1H, CHST11, RPS18, EHD4, TNFSF13B, EEF1A1, ZFHX3, SNRPG, ELL2, RPL7, ASCC3, PDE8A, MAP2K3, GPRC5D, COX5A, AAK1, TAP1, BTF3, UVRAG, KIAA0232, PRSS57, DYRK1A, CREB5, SH3KBP1, RACK1, RBM47, MITF, ST8SIA4, ARHGAP18, DPYD, RPL22L1, CTSS, LRMDA, NAMPT, CAPN2, NRP2, PDXK, SORL1, GLIPR1, TMX4, PTK2B, MGLL, TFPT, VPS28, CMIP, RPL18, FGD2, GALNT1, RPS11, ARIH1, CDC42SE2, RPS17, ETS2, HPRT1, CD74, EEF1B2, MOB1A, PRKAG2, CD109, AIF1, SULF2, PLAU, MDM2, NDEL1, ACTG1, PPT1, PICALM, MAT2A, POC1A, METRNL, ACTR3, SEC11C, CCL3, PSMA7, PFKFB3, FAU, ABR, RAB14, GPR137B, TNS3, PACSIN2, ATP1A1, CXCR4, FNIP1, ATP6V1F, STK10, VAV3, GSPT1, GPX1, ATP6V0B, ZC3H12C, MSR1, BANK1, MEF2A, HHEX, ALAS1, MAFF, PRKCB, PLXNC1, FUCA1, ARL14EP, PARP4, JAK2, KCNN4, TNS1, RPS3A, ITGA4, UNC93B1, NFKBID, ARHGAP24, GADD45B, SLC16A7, SLC46A2, SECISBP2, RPS19BP1, NFKB1, SYNGR2, SIPA1L2, CHN2, LGALS3, CTSH, DBI, ATOX1, CD83, NADK, CTSA, RPL14, SLC25A5, PTPRC, MXD1, SLC25A19, TPD52, CTSB, STK38L, TANK, GIT2, SUB1, NCOA7, AGPAT2, FERMT3, ATP5F1E, KDM6B, SLC46A3, SKIL, NAP1L1, SH3BP5, SLC25A6, AGTPBP1, CCL7, PTPRE, NIBAN3, NDUFS8, KDM7A, RELL1, FBXO11, PIP4K2A, HFE, SPECC1, CLEC12A, KCTD12, SPPL3, RYBP, CD80, KIAA0930, MAML3, OTULIN, MEF2C, ELMO1, ICAM1, UBB, GNG2, RPL4, EIF4A1, FEM1C, PLEKHM3, NCKAP1L, REL, LYN, NFKBIE, DYRK1B, OSBPL11, RPS15, DNAJC7, ADAM9, ATP5F1A, WIPF1, STX7, SOAT1, CYTH1, ATP8B4, BLOC1S6, RPLP0, GABARAPL2, RPS23, COX4I1, GLA, ST3GAL5, ADK, SMAP2, RPS15A, ZNF710, PTPN2, IDS, ETV6, HSPA8, FYB1, SNX29, POLR1D, BATF3, OPN3, PIGX, PRKAR2B, FOSL2, RPL9, CDC42, PTDSS1, STK17B, WASHC5, SCARB2, RNASEK, HPCAL1, ENO1, ATP6V1B2, TMC6, WDFY4, RGS1, PGLS, RPS3, ARF6, RNPEP, RBPJ, FMNL2, CDKN1A, HIVEP3, PAN3, APRT, RPS10, AHR, UBA52, CD44, CAPG, IFRD1, MAP3K2, PLEKHO1, MTPN, ADAM28, CD37, RAB1A, VRK2, TIPARP, CYRIB, CXCL8, TBXAS1, M6PR, ALOX5AP, IL18, PDE4B, FKBP15, ZFAND3, PTPN1, TKT, GABARAP, RPL24, RAPGEF1, LAPTM5, IKBKE, TPT1, ANKS1A, AMZ2, EMD, RPS13, MNDA, CTSZ, CKAP2L, MS4A7, PXDC1, PHF10, CLEC4E, LAMTOR4, B3GLCT, FXYD5, VDR, HOPX, FRMD4B, SSB, CD1C, SRA1, MYO1E, SGPL1, TNFRSF11A, ATF3, RPL35A, PLXDC2, GPBP1, CCNH, UCK2, ZFP36, TMEM37, TBC1D22A, NIBAN1, F11, INPP5D, RPL34, PRDM1, PITPNB, FMNL1, TMSB10, OAZ1, CRTC3, RPL15, ARHGDIB, SH3PXD2B, FOS, RBM22, SH3BGRL3, FNBP1, SEPTIN9, PPP1R15A, SUCO, CALML4, FNDC3B, VAMP8, CEP120, SIK3, LRRC25, CAPZA2, HLA-DQB2, MBNL1, TWF2, EPB41, CRYBG1, SIAH2, MARCHF1, RPS5, DDX21, TMED5, USP3, LCORL, WAS, EEF1D, SNX24, TCIRG1, ZEB2, TGFBI, RPS25, LAMTOR2, ACTR2, CTSC, WDR1, IL1RN, PIK3AP1, GPR183, AP1S2, NFATC2, IL16, IL18BP, NCF2, STX8, DOCK2, BAIAP2, AQP9, TMCC1, RPL12, ARHGAP22, PKIB, GNAQ, ATP2B1, RASA2, SLC2A1, TBC1D9, SINHCAF, SWAP70, TBC1D1, TGFB1, RELB, SMCHD1, PLBD1, RPS8, PSAP, TOMM20, PRR5L, PDE7B, MAP3K8, FRY, GRB2, SNX3, SLC2A9, ATP6AP2, RPL19, MRC1, TIAM1, PTPN6, ST7, NPM1, CCL4, SPI1, BMP2K, RPL22, AMBRA1, RNF13, RPL8, TET2, COTL1, SAP30, GAB2, RPS21, DDX3X, APBB1IP, PLCG2, MAFB, TNFAIP3, NOP53, NANS, IL1RAP, VASP, MATK, LY9, IRAK2, PLA1A, PSMB9, NAV1, VEGFA, RPL21, ZMIZ1, RPS14, RPL11, CXCL16, EIF3F, SQSTM1, IQGAP1, PRDX1, S100A5, RIPOR2, SIPA1, UBE2J1, MTHFD2, MBOAT1, CLEC5A, SDC2, GADD45A, RPL32, CLASP2, GAS7, ARPC1B, LYST, SSR4, RPL13, EMP3, ZFAND5, MSN, HDAC9, CYBA, ABRACL, RPS6KA3, PLEK, RPS6, HAVCR1, FCER1G, CAMK1, HYCC1, APBA1, RREB1, BTAF1, CASP4, GNB1, TXNDC17, ATP1B1, COX17, GRK3, TUT7, EMP1, SNX10, UBP1, NPC2, LSP1, SEMA4D, PRKN, LPAR6, ITGAV, RPL23, CSGALNACT2, CD79A, CYBB, BZW1, MAPK6, FLT3, RETN, FBP1, ANO6, IL1R2, RPS24, OLR1, GLS, GNAI2, EIF3A, IL1A, HSP90AB1, PSME2, ITGAM, DOCK11, NR4A2, CDK6, ATP6V1H, CSF2RB, BCL2L1, TRA2A, RGS10, GCH1, RPL28, LAMTOR1, CFLAR, RGS19, RUNX1, ME3, ST6GAL1, BAG2, TXNL1, HK1, SLC20A1, WDFY3, TFEC, IRAK1, ATP5F1B, SAMD9L, FCHSD2, KIF2A, ATP5F1C, ATP6V0E1, FGD4, FRMD4A, ARL4C, TPM3, DIAPH1, MMP12, MILR1, NQO2, UBE2E2, BCL2, FNIP2, PTGER4, GGH, B2M, RPS12, MBP, RAB8B, EIF1, GLUL, CIITA, TMEM170B, B4GALT5, CAMK1D, NFKBIA, SH3BP1, NEK6, CD163, DENND1B, CSTB, RIOK3, DOCK10, ARHGAP30, BPI, TRPS1, GNAS, NDRG1, TXNDC16, PFKP, FGL2, GNA13, KLF6, CD300H, FOSB, IL1R1, TSPO, ARHGAP15, PLIN2, CFL1, SYK, DAPK1, RPS28, MGAT5, KPNA4, FBXO6, SPIRE1, DNASE1L1, WDR7, RPS7, FCGR1A, RPL7A, LYZ, RPL5, MRPL21, NCF4, PIK3CG, RPL3, MARCKSL1, LY86, RGS2, BTG1

Column: Table10.xlsx-CD4_T-gene
Genes (453): ATF4, SMAP1, PIAS1, WDFY1, RPL19, CLIC5, CCSER2, LYST, RCBTB2, CD2, ADGRE5, PITPNC1, PPP2R2A, SSBP4, CAB39L, DCUN1D4, CAB39, UBA6, TOX, SEPTIN9, RCHY1, MARCHF6, ZC3H7A, CD7, CAPN7, CYFIP2, ARL4C, PIK3R1, NFKB1, EDEM3, RPS5, SMYD4, CORO1B, PCGF5, JAK1, BTG1, RPS27, FAM13B, ABRACL, PTPRC, FYB1, G3BP2, FOSL2, DOCK2, ZDHHC20, RPL32, GRAP2, ITGB7, PLVAP, RPL24, DOCK11, STK4, MMD, PTPN1, CHST11, CHD1, LRRC8C, TNIK, GATA3, EDEM1, CTLA4, ARIH1, SCML4, CEP85L, STK17A, WDR37, NUCLEOLIN, MAPK1IP1L, CD44, STK38, CAMK4, CD96, ANKRD44, AHR, HELZ, GLS, CREM, SLC4A7, THEMIS, GRAMD2B, KAT6B, SRGN, GLCCI1, S100A5, SMC6, ANKRD12, PSMB9, CNOT6L, EPB41, SF3B1, TAP1, CAMK1D, KLF12, DENND1B, CPEB2, CLK1, FNDC3A, ATP6V0E1, SP100, ARID4B, PABPC1, KLF6, BIRC6, SH3BGRL3, CXCR4, CRYBG1, CRY1, EML4, ARL5B, COQ10B, PPP3CC, CRLF3, LSP1, JMJD1C, RAP1GDS1, NSD3, NR4A3, NID2, CREBRF, ISG20, HIVEP1, RUNX2, TNF, MCUB, REL, IL27RA, EIF2AK3, YARS1, RPS21, USP15, NFATC3, CD3G, RNF130, IL7R, RSRC2, PRKX, INPP4B, TTC7A, FOXO1, NME1, SP140, CD37, RPL18, RABGAP1L, ZBTB11, IKZF2, RPS14, MAPK1, RPS15, AKT3, ZNRF1, APBB1IP, FMNL1, KDM4C, MGAT5, RPS15A, IQGAP2, TBC1D5, RPL10A, ESCO1, EXOC6B, HSPA8, TANK, LCP2, CDC42SE2, DYRK3, JAK2, FRYL, ZNF800, PDE3B, JUND, SIK3, RFTN1, SECISBP2, GADD45B, ST3GAL6, MAN1A1, NR4A2, SLC9A9, LTB, PRKCH, SKAP1, WAS, PDCD4, SLC38A2, TIPARP, ZCCHC2, PLAC8, ITPR2, USP3, HNRNPA2B1, SFMBT2, IQGAP1, RPL35A, NCOA2, MDM2, RPL13A, SATB1, RALBP1, ELOVL5, RPSA, ZNF292, TSC22D2, BRWD3, NIBAN1, GNG2, ANO10, DNAJB6, RSF1, S100PBP, EIF4G3, SORL1, GTPBP1, RNF19A, IKZF1, HERC3, ESYT3, RPL28, RLF, DOCK10, PHIP, CD3E, INPP5D, RALGAPA1, HSPA4, ATOSA, PDS5A, SREBF2, STK26, PTBP3, RASSF1, ELF1, RPS11, MYCBP2, FNBP1, GALK1, RPL12, CHD2, FAU, OPTN, MAPRE2, PHC3, NFATC2, PLCL1, DOCK3, SEPTIN11, ITGA4, MTSS1, NUP153, CACYBP, CCL4, TXNDC11, THY1, GBP1, PFN1, CLINT1, BCL2, PAPOLG, CDK6, COTL1, HMGN3, CARD11, SUPT3H, PDE4B, TRA2A, CD3D, PRKCQ, ETS1, RGS1, GIT2, ATF1, PREX1, OGT, OSTF1, FOS, SLC2A3, EEF1B2, EMB, SEC11C, HSPH1, PIP4K2A, SLTM, DNAJA1, ITGB1, KAT6A, ICOS, ITPKB, RPS6, EZR, FOSB, DOCK8, GPBP1, ZEB1, HMGB2, FBXO33, MAF, MBNL1, OXR1, ANTXR2, CDC42, PRKAG2, PHTF2, GPR183, TMEM131L, UBAC2, CORO1A, SYTL3, CD80, CD28, RPS24, ARMC8, NCOA3, IRAK2, ELL2, SUCO, RBM25, RAB11FIP1, TBL1XR1, ANKRD28, LRRFIP1, UBR1, HUWE1, PWP1, RESF1, FLT3LG, HOPX, RIPOR2, WWOX, UBE2K, NFAT5, TMEM156, TNRC6B, FYN, TESPA1, CD52, SMC4, PPP2R5C, RAP1B, CDADC1, KCNQ5, EEIG2, LAPTM5, NOC3L, SH3KBP1, UHRF2, MAML2, RASA3, RPS18, BIN2, NCOR1, ABTB3, TNFAIP3, B2M, STIM2, SMCHD1, TCERG1, CLEC2D, RNASEH2B, MKLN1, CD226, EXOC6, RBM39, PARP8, TAGAP, DIAPH1, RPS25, CYTH1, TLK1, N4BP2, BACH2, STK39, RAB7A, PLCL2, ZNF644, ABI1, CDKN1A, RPS26, HLTF, PTPN6, SLA, ARAP2, AHI1, CDC14A, PDE7A, PSIP1, ARHGEF3, HSP90AB1, CBLB, RUNX1, CYTIP, RPL8, NCK2, MNDA, RPL13, RPS10, HYCC1, CNTRL, KMT2E, ARHGAP15, CD40LG, CRIP1, GIMAP4, TPT1, SP110, SFPQ, HNRNPLL, STIM1, CD79A, TRAF3IP3, ST8SIA4, MED15, ESYT2, DNAJB1, SRSF3, UBP1, TTC39C, JPT1, JAZF1, SESN1, DDX3X, FAM107B, NDFIP2, NT5C, PRKCB, ODC1, ATP11B, ARID5B, STAT4, STK38L, ATXN1, ITK, CD69, HSP90AA1, RASGRP1, STK17B, TRA2B, SEPTIN6, FNBP4, INTS6, RPS7, CHIC2, LCP1, ELMO1, SNRK, TPM3, RAB27A, FAS, QTMAN, ATF7IP, BCL11B, PAK2, FGL2, PAG1

Column: Table10.xlsx-CD4_T_naive-gene
Genes (418): PDE7A, CHIC2, SMARCA5, UBE2F, SRGN, CD37, DNAJB1, RALGPS2, TSC22D2, SKIL, PUM1, TPT1, CTPS1, SSH2, UBE2G1, RBM39, ATF4, RPS28, SP110, RACK1, CD52, SATB1, PPP2R1A, RFC1, REL, IRF4, CYFIP2, CD3D, RPS27A, RPL14, RPL22L1, HSP90AB1, ZC3HAV1, MNDA, CD40LG, CCR7, CLASP2, ATP6V0E1, CDADC1, ITPKB, SP140, CLK1, TRA2A, RPS24, TGFBR2, PFDN5, RSRC2, CTLA4, MYCBP2, CAMK1D, PDK1, JARID2, SH3KBP1, NOP53, CACYBP, ERBIN, RPL27, SMC4, ST3GAL6, ARIH1, RPL11, TMEM156, HNRNPDL, UBE2S, MKLN1, MYO7A, HMGB2, RCAN3, DNAJA4, SRSF10, RPS25, TXNDC11, CAPN7, UBA52, LRRC8C, RPL5, LAPTM5, PRKCQ, PLCL1, RPS3A, SIK2, CLIC5, EIF4E3, NT5C, RPL10A, G3BP2, RPL7, RPL23, ORC4, SNRPD2, CD3G, PTPN22, RPS4X, CNTRL, ODC1, GRAMD2B, FOSB, FNBP1, SNRPG, AHI1, ZNF593, RCHY1, STAT3, CD3E, SFPQ, CEBPZ, CD79A, RPL21, NPM1, CCT2, URI1, STRADA, YARS1, RBM25, SLC9A9, BBX, GCFC2, STMN1, EEF1D, CD28, TPP2, ANP32E, OPRM1, PLCL2, EIF4B, TERF2IP, LLPH, LY9, LCLAT1, DOCK11, GLS, UBE2V2, CDKN1B, MAPK1IP1L, WAS, GALNT17, ZNF217, CMC1, TRIM22, TLE4, EPB41, STK26, ARID5B, TNRC6B, PRKCB, ELL2, ICOS, PLAC8, TSPAN5, RPS11, GPBP1, TXNDC12, NOC3L, SEMA4D, JMJD1C, OCIAD2, RPS6, CRY1, UTP3, TGIF1, ARAP2, DNAJB6, EEF1B2, S100PBP, CHD2, RASGRP2, TCF7, PTPN6, NME1, RPL3, TOX, PCGF5, DDX21, FOS, FNBP4, BICDL1, SLC4A7, IL7R, UBE2B, PABPC1, NUCLEOLIN, VAMP1, SF3B1, HERC3, UBE2J1, CAB39, SMAD3, TNFSF8, CASP3, RPL8, RALGAPA1, CDC14A, HSPA8, ATAD2, DOCK3, RPL27A, N4BP2, METTL8, BCL2, CBLB, SEPTIN6, SYTL3, ARL5B, RPS13, RPS7, MARCHF6, ATP8A1, RASSF1, ANKH, RPL22, CRLF3, ZNF292, UBR1, TLK1, RPS27, ATF1, NDFIP2, RPL13, BTG1, TFAM, KLHL15, GPR171, SLA, PDE3B, ITGA4, CDC42SE2, HLTF, TAGAP, SSB, RPSA, RPL13A, DIP2B, RPL18, CD2, CLEC2D, ZEB1, STK17B, STAT4, TNIK, CREM, SCML4, ESYT2, ESYT3, INPP4B, OPTN, RPL28, NOP58, DYRK1B, TUT4, EIF3K, RPL36AL, ZCCHC2, PWP1, RLF, SIK3, CENPE, RPL26, RPL34, HSP90AA1, JAK1, PFKFB3, CHD1, CAMK4, RPL7A, OXR1, CCND2, TESPA1, FAU, PIAS1, ZAP70, SERINC3, YTHDF2, SMCHD1, RPL9, RFTN1, GPR183, SP100, DOCK10, FOSL2, PM20D2, RPS5, LTB, DNAJA1, RPS26, TRA2B, LYST, APBB1IP, KAT6B, RPS12, RPS10, CYCS, CYTH1, SECISBP2, TBC1D5, RPL24, THEMIS, RPS15, RPL35, TFPT, ETS1, GALK1, RASA3, RPS3, STK38L, ATF7IP, GNG2, LEF1, ARHGAP15, PTBP3, HOPX, USP12, RPS17, SLTM, PSIP1, RPS18, FAM107B, JUND, BTG2, ABRACL, PTPRC, PDCD4, KLF12, PITPNC1, ITK, RNF19A, TNFAIP3, TAB2, RPS23, CXCR4, RPL19, NSD3, BTAF1, INTS6, CD226, RNF130, UBAC2, RPL12, CLINT1, CORO1A, DOCK2, BIRC2, EIF3H, TRAF3IP3, PSMB9, STK38, CCT4, PHF6, CD7, USP3, FYB1, MED12L, NR4A3, KCNQ5, SP4, JPT1, ERO1B, STK17A, COQ10B, EEF1A1, RPL32, NACA, TLE1, CD69, NTAQ1, ESCO1, DDX3X, GIMAP4, PIK3R1, NR4A2, BRWD3, UHRF2, FBXO33, IL27RA, RBM33, RPS14, CORO1B, ELF1, RPS15A, MBNL1, TRPC4AP, RPS21, RPLP0, RIPOR2, SKAP1, INTS4, GLDC, BCL11B, RGS1, FAM241A, CLEC2B, MED15, MALT1, SREBF2, BDP1, CYLD, CRYBG1, ZNF800, ZBTB11, RPL35A, RGS2, IKZF1, YEATS2, GARS1, RPL15, PRKCH, OXCT1, ZBTB35, SELL, HSPA9, HSPH1, PPP2R5C, TOPORS, HIVEP1, CD38, EIF1B, BTF3, BACH2, RALBP1

Column: Table10.xlsx-CD4_T_reg-gene
Genes (366): RPS15A, ATF4, DBX2, EEF1A1, PRKCH, RPS6, SECISBP2, SMC4, SELENOK, SH3BGRL3, ARPC3, CD7, AHI1, CDKN1A, PAPOLG, PHTF2, WDFY1, STIM2, NME1, S100PBP, ARID4B, STK4, MDM2, PFDN5, HIVEP1, OSTF1, RPS10, RPL9, RPL21, JDP2, CRIP1, CLINT1, RPL12, RABGAP1L, RPS26, RUNX2, SMAP1, SLA, SIK3, CDC42SE2, SNRPD2, NR4A3, PTBP3, CLIC5, LTB, ETS1, CD3E, ASXL1, HYCC1, PTPN6, NAPEPLD, MAN2A1, MED15, LGALS3, PTP4A1, GALK1, SPATS2L, CD80, RPS13, KMT2E, KLF6, FAS, RPS15, NUBP2, UBE2B, CDC42, TLE3, ITGB1, ELF1, FAM107B, IKZF2, IKZF1, RESF1, ANKRD12, MT-CO1, SEPTIN11, BICDL1, ARL5B, ZCCHC2, PWP1, GBP1, TNFRSF18, EMC6, SDF2L1, DOCK8, FMNL1, PTMA, CRLF3, RACK1, ATP5IF1, SYTL3, FNBP1, SAMSN1, GPBP1, GLRX, SMC6, GAPDH, RPL27, RPL22L1, BCL2A1, MNDA, CLEC2D, EIF1B, ITGAL, RALBP1, RPL19, TNFAIP3, RPL3, COQ10B, CAB39L, RPL8, THY1, CD3D, SERPINB1, BTF3, RSRC2, IQGAP1, NT5C, CDADC1, CORO1A, ZNRF1, CYTIP, CSK, BZW1, SF3B1, RPS11, SRGN, CREM, SRP19, BAZ1A, MGAT5, SEPTIN1, TNIK, MRPL20, PFDN2, HSP90AB1, HOPX, STAT4, CRYBG1, ARIH1, ITGB7, SNRPG, COX17, SUCO, STK17B, RAB27A, FAU, ISG20, SP140, SLC2A3, CD2, RPL10A, RPL15, IL7R, JPT1, CYTH1, RPL32, ITGA4, RPL24, ATOSA, ZNF292, WRNIP1, GATA3, FLVCR2, OPTN, CHST11, NIBAN1, CARD11, ATXN1, RPL18, MAF, RPS12, CACYBP, ICOS, PFN1, ATP6V0E1, CXCR4, CCSER2, RPS27, PIP4K2A, CLEC2B, BCL11B, ANP32A, CCNI, INPP5D, RPS7, ARPC1B, CD69, ATF7IP, SSBP4, EMP3, SERBP1, RPS21, RPS25, SP110, TET2, CD37, CNBP, RPS18, FOSL2, CD3G, MBP, ABI1, MAPK1, MTDH, ARHGDIB, REL, B2M, HIKESHI, DOCK10, NCOA3, COTL1, DIAPH1, ANKRD28, TIPARP, BIN2, TAP1, RDX, STK39, KAT6B, GYPC, SLC25A6, ARPC2, INPP4B, SUMO2, ZAP70, SRPK1, PLCL2, ITK, FYB1, TANK, IL2RA, SKAP1, RPS14, TRAF3IP3, RPSA, S100A5, CORO1B, ELL2, CRY1, GTPBP1, TNFRSF4, MYCBP2, IL27RA, NDFIP2, LRRFIP1, SH3KBP1, ZEB1, GIMAP4, RGS1, APRT, STK17A, IKZF3, SREBF2, TRA2A, APBB1IP, CHD2, RPL13, PLCL1, PLAC8, PSMB9, NFKBIB, TESPA1, CYFIP2, SLC4A7, EXOC6, SP100, ABRACL, EZR, SLBP, DOCK2, HMGB2, SCML4, RCAN2, CISD3, RIPOR2, DAPP1, DYRK1B, SEPTIN6, RPL11, WDR37, LAPTM5, HNRNPLL, JAK2, CALM1, RPS5, LCP2, CAMK4, CAB39, PAK2, TXNDC11, LYST, CTLA4, CLIC1, EEF1B2, IQGAP2, IL2RB, JUND, MAPK1IP1L, CAPN7, CARD19, RALGAPA1, PSMB1, TPT1, ANAPC11, HELZ, RAB11FIP1, TOX2, RPS3, PI4K2B, PSIP1, WAS, RPL35, RUNX1, EED, CD226, CEP135, OCIAD2, PLVAP, AHR, SKIL, RPS23, CBLB, FNBP4, GPR183, LSP1, SEC11C, ARHGAP15, JAK1, PTPRC, RPL28, UBA52, SEPTIN9, ARID5B, CDKN1B, NR4A2, PRKAG2, ARL4C, OXR1, LRRC8C, LCP1, TOX, RPS17, ESYT3, EIF1, PRDM1, RAP1B, RPL23, BIRC2, CDC14A, TPM3, NUCLEOLIN, PDCD4, RPS24, RASSF1, ZNF593, CD28, CD79A, GNG2, ARAP2, BUD23, RPL35A, ST3GAL6, SLC9A9, HLTF, OASL
